Paper: PMC5514998
Source: Rummagene, which extracts columns of genes from supplementary tables. Genes are given as human symbols even where the study used another organism, and not in the table's order.

Column: npjamd201614.nxml--Gene
Caption: MKI67, FOXM1, TP53 and BCL10, while a correlation with immune signaling-associated genes was lost (**Table 2**)  Overlap of genes correlating with turnover before and after removal of immune system-associated cells and tissues (monocytes, bone marrow and spleen)BCL10BRCA2CCDC92CCNB2CDC42CDCA3CDCA8CENPWCHEK1CHEK2CRELD1CRY2DDB2EXO1FANCD2FOXM1HEY1HNRNPFKIF11KIF23MKI67MSH5NADSYN1NCAPGNCAPHNUF2ORC1PARPBPPLK4RCC1SAMD9SNRPNSTK26STK38TP53ZWINT
Genes (36): BCL10, BRCA2, CCDC92, CCNB2, CDC42, CDCA3, CDCA8, CENPW, CHEK1, CHEK2, CRELD1, CRY2, DDB2, EXO1, FANCD2, FOXM1, HEY1, HNRNPF, KIF11, KIF23, MKI67, MSH5, NADSYN1, NCAPG, NCAPH, NUF2, ORC1, PARPBP, PLK4, RCC1, SAMD9, SNRPN, STK26, STK38, TP53, ZWINT

Column: npjamd201614-s2.xls-thyroid_gland-Supplementary_Table_3_Genes_with_high_expression_divergence_between_selected_cells_and_tissues_as_measured_by_Phylogenetic_ANOVA
Caption: Click here for additional data file
Genes (73): ABHD12, ACAD8, AFF1, AKT2, APMAP, ARG2, B4GALT5, BMP8A, CLN5, CPQ, CRELD2, CTSB, DDX31, DNAL4, EIF2B2, ERO1B, FICD, GNAS, HIRA, HSP90B1, HSPA5, HYOU1, IFTAP, INPP5J, INTS10, IQCK, KATNAL2, KATNIP, KCNAB1, KNSTRN, MAT2A, MPPE1, MTCH1, MTERF4, NFX1, NT5C2, PAPOLG, PAX8, PBX4, PDE8B, PEF1, PIK3CB, POLI, PRMT3, RCBTB1, RGS16, RIOX2, RNF170, RNF185, RRM2B, SLC11A2, SLC17A5, SLC4A5, SNX1, SNX5, SPG11, SPRING1, STX12, TCFL5, TCTN3, TMED4, TMEM267, TMEM50B, TXNL1, VEGFA, XPOT, YIPF1, ZBTB2, ZFAND1, ZNF114, ZNF486, ZNF737, ZNF770

Column: npjamd201614-s2.xls-heart-Supplementary_Table_3_Genes_with_high_expression_divergence_between_selected_cells_and_tissues_as_measured_by_Phylogenetic_ANOVA
Caption: Click here for additional data file
Genes (89): ABHD18, ADPRHL1, ADSS2, AGK, ANKMY2, ARL5A, ATP2A2, ATP5PO, ATPAF1, BSG, BZW2, CDIN1, CEL, CEPT1, CHD1L, CHRNE, CHUK, CLGN, COA1, COLQ, COMMD1, COX4I1, COXFA4, CPT1B, CRIP3, DCUN1D2, DGLUCY, DMAC2, DYNC1LI1, EXOG, EXOSC3, FABP3, FITM2, GATB, HRC, IDH3A, ITGB1BP2, KLHL7, LIN9, LRRC39, MAPDA, MDH1, MEF2A, MFN2, MGST3, MLYCD, MPC1, MRPS7, MYOM1, MYOM2, NDUFA8, NHLRC2, NNT, NOAZFP, NPPA, NTN1, OXCT1, PAM, PANK2, PDHX, PDLIM5, PGAM2, POPDC2, PPM1K, PRKAG2, PTCD3, PTDSS1, RAB28, RABGAP1L, RBM20, RGS3, RILPL1, RNF207, SCN5A, SDHA, SIRT5, SLC25A11, SLC41A1, SLC4A3, SMYD2, TIMM21, TMEM182, TMEM185A, USP28, UTP18, VPS37A, YAF2, ZNF106, ZNF404

Column: npjamd201614-s2.xls-hematopoietic-Supplementary_Table_3_Genes_with_high_expression_divergence_between_selected_cells_and_tissues_as_measured_by_Phylogenetic_ANOVA
Caption: Click here for additional data file
Genes (603): AARS1, ABCA10, ABCA7, ABTB1, ACAP1, ACO1, ACRBP, ACTR10, ACTR5, ADAM8, ADCY6, ADCY7, ADGRA3, ADISSP, ADORA2A, ADPGK, AGAP1, AKAP8, AKIRIN2, AKNA, ALDH7A1, ALKBH6, ALYREF, AMPD2, ANKMY1, ANKRD13D, ANTXR1, ANXA2R, AP5B1, AP5Z1, ARAP1, ARCN1, ARHGAP19, ARHGAP35, ARHGAP4, ARHGAP45, ARHGEF1, ARHGEF12, ARID3B, ARL1, ARMH1, ARRB2, ARRDC1, ASAP2, ASAP3, ASPH, ASS1, ATAD1, ATG16L2, ATG2A, ATG4B, ATOSB, ATP6V1D, ATP8B3, ATP9A, ATXN2L, ATXN7, AXIN1, B3GAT3, B4GALT2, B9D2, BACC1, BATF3, BCAR3, BID, BLVRB, BMERB1, BMPR1A, BRPF1, BTG1, C19orf38, C7orf25, CACNA2D4, CADM1, CADPS2, CALD1, CARD19, CARD9, CASP2, CBX4, CCDC18, CCDC22, CCDC47, CCDC88B, CCNL1, CD160, CD226, CD37, CD59, CD83, CDC42BPA, CDC42BPB, CDK11A, CDKN2D, CEP170B, CEP70, CFAP69, CFP, CHTF18, CLASRP, CLDN12, CLDND2, CLEC4A, CLK3, CNN3, CNPY3, COG6, COL16A1, COPB2, CORO1A, COTL1, CPE, CPSF1, CRYGS, CSK, CSRP2, CTRL, CTTN, CWC25, CWF19L1, CXXC1, CYBA, CYBC1, CYRIB, CYTH1, DAB2IP, DAG1, DAZAP1, DCAF15, DCK, DDX1, DDX39A, DDX41, DDX51, DEDD2, DEF6, DENND1A, DENND3, DENND4B, DFFB, DHX34, DHX38, DIP2C, DIXDC1, DLG5, DMD, DND1, DNMT1, DOCK1, DOCK2, DOCK9, DOK3, DOT1L, DSTN, DUS3L, DUSP2, E2F4, EAF2, EBLN2, ECM2, EDC4, EFHD2, EFNB2, EGFR, EHBP1, EHD1, EMC2, EPB41L1, ERBB3, ERGIC2, ERICH1, ERRFI1, ESS2, EXD2, FAM117A, FAM193B, FANCA, FARP1, FBLN1, FBRS, FCHO1, FERMT2, FERMT3, FES, FGR, FLI1, FLT3LG, FMNL1, FN1, FNBP1L, FUT4, FYRD1, GAB3, GAREM1, GAS6, GCA, GFM1, GGA3, GGPS1, GHRL, GIT2, GJA1, GLI3, GLO1, GMIP, GOLGA4, GP1BA, GPR132, GPSM3, GRAMD2B, GRB2, GRK2, GRK6, GSTM3, GTF2IRD1, GTPBP1, GZMM, H1-10, H3-3B, HAUS5, HAUS7, HCST, HDAC10, HDLBP, HK3, HNRNPA0, HSPA4, HTRA1, HVCN1, IARS2, IBTK, ICAM3, IER5, IFT38, IFT46, IFT81, IKBKG, IL12RB1, IL17RA, IL18BP, ING1, INTS15, IPO7, IRAK3, IRF5, IRF7, ITFG1, ITGA4, ITGAM, ITGAX, ITGB2, JAK3, JCAD, JDP2, KANK1, KCNAB2, KCNK1, KCNMB3, KCNS3, KCTD13, KCTD3, KDM2B, KEL, KIAA1217, KIFAP3, KIFBP, KITLG, KLHDC4, KMT2B, KMT5C, KTN1, LAMC1, LAMTOR4, LARGE1, LAT, LAT2, LDB3, LILRB3, LIMD2, LNP1, LPAR2, LPIN3, LRCH4, LRP11, LRP6, LTB, LTB4R, LTB4R2, LY6G5C, LYL1, MAFB, MAGED1, MAGI1, MAOA, MAP4K2, MAP6, MAPK7, MARCHF1, MAX, MCM5, MDM4, MED15, MED26, METTL21A, MICAL1, MID1, MID2, MIDEAS, MIIP, MMP25, MNT, MOB3A, MOCS1, MOCS2, MORC4, MRPL19, MRPL3, MRTFA, MRTFB, MSL3, MTA3, MTMR14, MTREX, MTUS1, MXD3, MYO1B, MYO1F, MYO1G, MYO6, MYO9B, NADK, NAV2, NCKAP1, NDOR1, NDST2, NEO1, NFATC2IP, NFIB, NFKBID, NFKBIE, NLRC4, NLRP3, NOL12, NPAS2, NRROS, NSUN5, NUDT1, NUDT12, NUPR1, NYNRIN, OAZ1, OSCAR, OSGEP, OTUD5, OTUD7B, P4HA2, PABIR3, PAIP1, PARD3, PARD3B, PARP8, PATJ, PATL2, PAXX, PCYOX1, PERP, PFN2, PGS1, PHAX, PHF12, PHKG2, PHLDB1, PIDD1, PIK3CD, PIP4P1, PITPNM1, PLCB2, PLEKHA5, PLOD2, PLS3, PNKP, POLD1, PON2, POU2F2, PPA1, PPFIBP1, PPIC, PPL, PPM1N, PPOX, PPP1R35, PPP2CB, PPP2R3A, PPP6R1, PRICKLE2, PRMT2IP, PROCA1, PRR14, PRR22, PSMB10, PSMB5, PSTPIP1, PTGR1, PTK2, PTK2B, PTPN11, PTPN18, PTPN21, PTPRCAP, PTPRE, PTPRF, PTPRG, PTPRK, PUS1, QTGAL, R3HDM4, RAB24, RAB3GAP1, RAB4B, RAB6A, RAD9A, RASAL3, RASGRP4, RASSF1, RASSF5, RASSF8, RAVER1, RBM10, REC8, RELB, RELT, REXO1, RGL4, RGS14, RGS18, RGS19, RHBDF2, RHEBL1, RHOF, RHOG, RHOT2, RIN3, RINL, RMC1, RNF113A, RNF14, RNF166, RNF20, RNF44, RPGRIP1, RPL7L1, RTKN, SAP25, SART1, SCARA3, SCOC, SCRN3, SDC4, SERTAD2, SFI1, SGCB, SH2B3, SH3BP2, SH3D19, SHKBP1, SIPA1, SIRPB1, SIRT7, SKIC2, SLA2, SLC11A1, SLC12A9, SLC16A2, SLC25A23, SLC30A9, SLC75A1, SMARCA1, SMCR8, SNX7, SPAG16, SPATA2, SPATS2L, SPPL2B, SRSF2, STARD13, STARD3, STK10, STK11IP, STRADA, STX10, STX16, STXBP6, SUSD6, SYBU, SYCE1L, TACC2, TACC3, TAF1C, TAGAP, TANC1, TBCC, TCAF1, TCF3, TCIRG1, TELO2, TEPSIN, TEX14, TFAP2E, THEMIS2, TIGD3, TIPE2, TJP1, TLE3, TLR9, TMEM117, TMEM131L, TMEM175, TMEM184C, TMEM259, TMEM54, TMEM86B, TMEM91, TOMM70, TOP3B, TOR2A, TPD52L1, TRABD, TRAF1, TRAF3IP3, TRAPPC10, TRAPPC14, TREX1, TRIM11, TRMT1, TSC22D1, TSPAN3, TSSK3, TTC1, TTLL3, TTLL7, TUBB1, TUBGCP3, TXK, TYK2, U2AF2, UBTD2, UBXN11, UFSP2, UNC119, UNC13B, UNC13D, UNC93B1, USF1, USO1, USP15, USP40, USP53, UTP14C, UVSSA, VAPB, VCPKMT, VEZT, VPS33B, VSIR, VWA1, WDR83, WHAMM, WRAP73, YAE1, YJU2, YJU2B, YWHAE, ZBTB17, ZBTB34, ZBTB38, ZBTB48, ZBTB49, ZC3H18, ZC3H3, ZCCHC3, ZDHHC18, ZDHHC9, ZFYVE9, ZMPSTE24, ZMYM6, ZMYND11, ZNF101, ZNF112, ZNF230, ZNF276, ZNF296, ZNF317, ZNF319, ZNF335, ZNF394, ZNF414, ZNF513, ZNF592, ZNF687, ZNF707, ZNF710, ZSCAN31, ZXDC

Column: npjamd201614-s2.xls-neuron-Supplementary_Table_3_Genes_with_high_expression_divergence_between_selected_cells_and_tissues_as_measured_by_Phylogenetic_ANOVA
Caption: Click here for additional data file
Genes (1429): A4GALT, AAK1, AAR2, AARS2, ABCA2, ABCB9, ABHD14B, ABHD4, ABITRAM, ABRAXAS1, ACAP3, ACCS, ACTL6A, ACTMAP, ACTR3B, ACVR2B, ADAM11, ADAM22, ADAMTS17, ADCY1, ADCY4, ADGRB1, ADGRB2, ADGRL1, ADIPOR1, ADPRH, ADPRS, AGA, AGAP2, AGPAT2, AGTPBP1, AGTRAP, AHI1, AIMP1, AK2, AK5, AK9, AKAP11, AKAP5, AKR1A1, AKT3, ALDOC, ALG14, ALG2, ALG3, ALG5, ALG6, ALKBH2, ALMS1, ALPK1, ALS2, AMIGO2, AMN1, AMPH, ANAPC13, ANAPC16, ANG, ANKHD1-EIF4EBP3, ANKRD11, ANKRD12, ANKRD17, ANKRD24, ANKRD26, ANKRD34A, ANKRD36, ANKRD36B, ANO6, ANP32B, ANPEP, ANTXR2, ANXA2, ANXA4, ANXA5, ANXA7, AP3M2, APBA1, APBA2, APBB1, APC, APC2, APEX1, APEX2, APH1A, APLP1, APOBEC3C, APOBEC3D, APOBEC3F, APOBEC3G, APOL1, APOL3, APOL4, APOL6, APRT, ARAF, ARF1, ARF4, ARHGAP18, ARHGAP21, ARHGAP26, ARHGAP32, ARHGAP39, ARHGAP42, ARHGEF19, ARHGEF33, ARHGEF5, ARHGEF7, ARHGEF9, ARMCX5, ARMCX6, ARPC4, ASCC2, ASH1L, ASH2L, ATE1, ATF1, ATF3, ATF4, ATG2B, ATG4A, ATP2B1, ATP6V0A1, ATP6V0E1, ATP6V1G2, ATP9A, ATP9B, ATRAID, ATRNL1, ATRX, ATXN1, ATXN2, B2M, B4GALNT1, B4GALNT4, B4GALT1, B4GALT4, B4GALT6, BAIAP2L1, BAK1, BANF1, BAZ2B, BBS7, BCAP31, BCAS3, BCDIN3D, BCL10, BCL2L12, BCL7B, BCLAF3, BDP1, BET1, BET1L, BFAR, BICD1, BIRC3, BIRC6, BLOC1S5, BLTP1, BMF, BOD1L1, BPTF, BRAF, BRD10, BRI3, BRK1, BRMS1, BRSK1, BRWD1, BSN, BTBD3, BTBD8, BTBD9, BTF3, BTG3, BTN2A2, BTN3A1, BTN3A2, BTN3A3, BUD23, BYSL, C11orf24, C14orf119, C14orf93, C15orf40, C1GALT1C1, C1QL3, C2orf76, C5orf15, C5orf63, C6orf47, CA11, CACNA1A, CALCOCO2, CALM1, CALM3, CAMK2G, CAMK4, CAMKK2, CAMTA1, CAPNS1, CAPZB, CARD6, CARMIL3, CASP1, CASP10, CASP4, CASP6, CASP7, CASP8, CASP8AP2, CAST, CAT, CATSPER2, CBLN3, CBX5, CBY1, CCDC122, CCDC136, CCDC144A, CCDC175, CCDC180, CCDC32, CCDC66, CCDC7, CCDC88A, CCL2, CCL5, CCNI2, CCNK, CCP110, CCSAP, CD151, CD164, CD40, CD58, CD63, CDC26, CDC42, CDK13, CDK14, CDK2, CDK3, CDK4, CDK5R1, CDKL5, CDKN1A, CDKN2C, CDV3, CDYL2, CELSR2, CELSR3, CENPH, CENPQ, CEP170, CEP295, CEP350, CEP97, CHAMP1, CHCHD5, CHD6, CHD7, CHD9, CHEK2, CHMP2B, CHN1, CHORDC1, CHRAC1, CHST14, CHTF8, CHURC1, CIAO2A, CIB1, CISH, CIT, CKS1B, CLASP1, CLASP2, CLCN4, CLEC16A, CLEC2B, CLIC1, CLINT1, CLIP2, CLN3, CLN6, CLP1, CLSTN1, CLSTN3, CMC4, CMTM6, CMTM7, CMTM8, CMTR2, CNIH4, CNKSR2, CNN2, CNOT11, CNP, CNPPD1, CNTNAP1, COA4, COMMD10, COMMD3, COMMD4, COMMD6, COMMD7, COMMD8, COPZ1, COPZ2, COQ2, CORO2B, COX16, CPNE1, CPPED1, CREB3L2, CREG1, CRIP1, CRISPLD2, CRTAP, CRTC2, CSNK2A2, CSNK2B, CSPG5, CSPP1, CTBS, CTDSP1, CTSC, CTSO, CTSZ, CXCL16, CXCR6, CYB561A3, CYB5R3, CYREN, DAD1, DAP, DAP3, DAXX, DCAF12, DCTD, DCTN1, DCTPP1, DDAH2, DDHD1, DDOST, DDX19B, DDX43, DDX47, DDX60, DEDD, DENND2D, DENND4A, DENND5B, DERA, DERL1, DERL2, DGKE, DHRS7B, DIMT1, DIP2B, DLG2, DLG4, DLST, DNAJC6, DNASE1L1, DNASE2, DNM1, DNM3, DNPEP, DNTTIP1, DOC2A, DOCK3, DOCK4, DOP1A, DORIP1, DPAGT1, DPH3, DPH5, DPM2, DPP8, DPYSL2, DRAM1, DRAM2, DSN1, DST, DTX3L, DTYMK, DUS4L, DYNC1H1, DYNLT1, EBPL, ECHDC3, EEF1AKMT3, EEF1B2, EEF2KMT, EFCAB7, EFNA4, EFNB1, EFR3B, EHD4, EIF1, EIF2B1, EIF2D, EIF3D, EIF3E, EIF3F, EIF3H, EIF3I, EIF3M, EIF4EBP1, EIF4EBP2, EIF4EBP3, EIF5A, EIF6, ELAC1, ELAVL1, ELF1, ELF4, ELK3, EMC7, EMD, EML5, EML6, EMP3, ENC1, ENO2, ENOX2, ENTR1, EOLA1, EP400, EPHA4, EPHB1, EPHB4, EPS15, EPSTI1, ERAP2, ERC1, ERCC6L2, ERG28, ERGIC3, ERMAP, ERMARD, ERP29, ETV7, EXOSC8, F11R, F2R, FAM111A, FAM117A, FAM120AOS, FAM131A, FAM171B, FAM185A, FAM199X, FAM216A, FAM234B, FAM241A, FAM81A, FAS, FASTKD3, FAT2, FBL, FBXO4, FBXO41, FBXO48, FBXW7, FCF1, FCGRT, FDXACB1, FER, FKBP1A, FKBP7, FLT3LG, FLVCR2, FMN1, FMO4, FPGS, FPGT, FRRS1, FTSJ3, FUCA2, FXYD5, FZD3, GABARAP, GALM, GAN, GAR1, GAREM2, GBP1, GBP2, GBP3, GDAP1, GDI1, GDPD1, GFUS, GIMAP2, GINM1, GLA, GLB1L, GLMP, GLRX3, GMPPA, GMPPB, GNG5, GNL2, GON7, GORASP2, GPALPP1, GPM6B, GPN1, GPR108, GPR137C, GPR157, GPR75, GPRASP3, GPRIN1, GRK4, GRN, GSDMD, GSTK1, GTF2A2, GUSB, H2AJ, HACE1, HADHA, HAPLN3, HAT1, HAUS1, HAUS4, HAUS8, HDAC1, HEATR4, HEBP1, HEBP2, HECTD3, HECTD4, HEMK1, HERC1, HERC2, HERC3, HERPUD1, HEXB, HFE, HIVEP2, HLA-C, HLA-DMA, HLA-DQB1, HLA-E, HM13, HMG20B, HMGN4, HNRNPAB, HNRNPF, HOOK3, HSCB, HSD17B10, HSD17B8, HTT, HUWE1, HYDIN, ICAM1, IDS, IER3, IFI16, IFI30, IFI35, IFI44, IFIH1, IFITM1, IFITM2, IFITM3, IFRD2, IGBP1, IGSF8, IKBIP, IL10RB, IL13RA1, IL15RA, IL18R1, IL1R1, IL4R, ILF2, IMPACT, INCA1, INO80C, INPP4A, INPP5F, INTS12, INTS14, IPO4, IQSEC2, IQSEC3, IRAK4, IRF1, IRF2, ITGAE, ITPA, ITPR1, JAGN1, JAKMIP3, JMJD1C, KARS1, KATNA1, KBTBD3, KCNIP4, KCTD11, KDELR1, KDELR2, KHDRBS3, KIAA0513, KIDINS220, KIF1B, KIF3A, KIF3C, KIF5C, KIFC2, KIRREL3, KLC1, KLC2, KLF10, KLF3, KLF4, KLF6, KLHL11, KLHL24, KLHL3, KLHL32, KMT2A, KMT2C, KNDC1, KPNA5, KRCC1, KRTCAP2, KYAT3, LAMTOR1, LANCL1, LAP3, LAPTM4A, LATS2, LDAF1, LEPROT, LIMD1, LIMS1, LIPT1, LITAF, LMBRD2, LMNA, LMTK2, LOXL1, LPAR6, LPCAT3, LRP10, LRP1B, LRR1, LRRC37A3, LRRC4, LRRC42, LRRC4B, LRRC8B, LSM1, LSM14A, LSM2, LSM5, LSP1, LTBR, LY96, LYPLA1, LYPLA2, LYRM2, LYSET, LZTS3, M6PR, MACF1, MADD, MAGEE1, MAGI2, MAGOHB, MAGT1, MAN1A2, MAP1A, MAP1B, MAP2K3, MAP2K4, MAP3K10, MAP3K7CL, MAP3K9, MAP7D2, MAP7D3, MAPK1IP1L, MAPK8IP1, MAPK8IP2, MAPK8IP3, MAPK9, MAPKAPK2, MARCHF5, MAST3, MBD2, MBD5, MBOAT1, MBP, MCEE, MCF2L2, MCMBP, MCTS1, MDFIC, MDN1, MED12L, MED18, MEGF8, METTL1, METTL18, METTL23, METTL25, MFSD1, MGA, MGAT2, MGME1, MICA, MICU3, MIF4GD, MIGA1, MIMS2, MINDY2, MIS12, MKLN1, MLKL, MLX, MMADHC, MMP19, MMP24, MOAP1, MOB1A, MOV10, MPDU1, MPHOSPH9, MPV17L2, MR1, MRM2, MRPL10, MRPL11, MRPL45, MRPL49, MSN, MSRB1, MTCL1, MTCL2, MTCL3, MTMR4, MTMR7, MTOR, MTURN, MUL1, MVB12A, MVP, MYADM, MYC, MYCBP, MYCBP2, MYD88, MYDGF, MYL12A, MYL12B, MYO5A, MYO9A, NAGA, NAGLU, NAP1L5, NAPB, NAPG, NAT1, NBEA, NCDN, NCK1, NCKIPSD, NCOA4, NCOR1, NCSTN, NDRG3, NECTIN2, NEDD1, NEFH, NELFE, NEMF, NF1, NFKB1, NFKB2, NIBAN1, NIP7, NIPA1, NIPA2, NIPSNAP3A, NISCH, NKIRAS2, NLK, NLRP1, NMI, NOB1, NOD1, NOP10, NPC2, NPM3, NR2C2AP, NRM, NSD1, NSD3, NSF, NSMCE1, NSMCE4A, NTAN1, NUBP1, NUDCD2, NUDCD3, NUP37, NUS1, NXT2, NYAP1, OAS2, OGA, ORAI1, ORMDL2, OST4, OSTC, OTUD7A, OVCA2, OXA1L, OXR1, OXSM, P4HB, PABPC4, PAFAH2, PARD6A, PARG, PARL, PARP12, PARP16, PARP4, PARP9, PATL1, PAXIP1, PBDC1, PCBP1, PCDH9, PCNX2, PCSK1, PDCD2, PDCL3, PDIA5, PDLIM1, PDLIM7, PDPK1, PDS5B, PDSS2, PDXP, PDZD4, PDZD7, PEG3, PEX2, PFN1, PGM2L1, PGRMC2, PHACTR1, PHB2, PHETA2, PHF11, PHF14, PHIP, PHLPP1, PI4KA, PIGB, PIGC, PIGF, PIGW, PIGY, PIP5K1C, PITHD1, PITPNM2, PJA2, PKD1, PLAAT4, PLAU, PLBD1, PLCB1, PLEKHA4, PLEKHF2, PLEKHG2, PLEKHM3, PLGRKT, PLIN2, PLP2, PLSCR1, PMEL, PMF1, PNMA2, PNMA8B, PNO1, POFUT1, POFUT2, POLD4, POLE4, POLN, POLR1H, POLR2C, POLR2H, POLR3A, POP4, POP5, POU2F1, PPCDC, PPCS, PPFIA3, PPIE, PPIL3, PPIP5K1, PPM1L, PPP1CA, PPP1R11, PPP1R3B, PPP1R3F, PPP3CA, PPP4C, PPP6C, PRDX4, PREPL, PRICKLE3, PRKAG1, PRKAR1B, PRKCE, PRKD2, PROCR, PRR13, PRR14L, PRRC1, PRRC2B, PRRT1, PRRT3, PRXL2C, PSENEN, PSKH1, PSMA1, PSMA2, PSMA3, PSMA4, PSMA5, PSMB1, PSMB4, PSMB8, PSMB9, PSMD13, PSMD9, PSME1, PSME2, PSMF1, PSMG2, PSTPIP2, PTBP1, PTER, PTGER4, PTPN4, PUDP, PURA, PXN, PYM1, QKI, QSER1, R3HDM1, RAB13, RAB1B, RAB20, RAB27A, RAB32, RAB34, RAB3A, RAB7A, RAB9A, RACK1, RALGAPA1, RALY, RAP1A, RAP1B, RAP2A, RAP2C, RAPGEF2, RAPGEF6, RBM3, RBM4, RBM43, RBM7, RBMS1, RBSN, RCC1, RDH10, RECQL, REEP4, RELA, RELB, RELN, RER1, RFX3, RGS10, RHNO1, RHOA, RHOC, RIF1, RIMS3, RIPK1, RNASE4, RNF112, RNF114, RNF135, RNF26, RNF7, RNPEP, RP2, RPL10, RPL10A, RPL12, RPL14, RPL15, RPL22L1, RPL23, RPL27, RPL29, RPL30, RPL39, RPL41, RPL7A, RPLP0, RPN2, RPS12, RPS13, RPS14, RPS15A, RPS18, RPS2, RPS23, RPS27L, RPS3, RPS4X, RPS5, RPS6KC1, RPS6KL1, RPS7, RPS9, RRAGC, RRAS, RREB1, RSF1, RSU1, RTL8A, RTN3, RTN4, RTN4R, RTP4, RTRAF, RUFY2, RUFY3, RXYLT1, RYR3, S100A10, S100A11, S100A4, S1PR2, SACK1G, SACS, SAYSD1, SBNO1, SCAI, SCAMP2, SCAMP5, SCAPER, SCN8A, SCPEP1, SCRN1, SDCCAG8, SDF2, SDHAF2, SDHAF3, SDHC, SEC11A, SEC13, SEC61A1, SEC61G, SECTM1, SELENOF, SELENOS, SENP5, SEPTIN5, SEPTIN8, SERF2, SERGEF, SERINC2, SERPINB1, SERPINB6, SERPINI1, SERTAD1, SERTAD3, SETD9, SF3B4, SF3B5, SF3B6, SFR1, SFT2D1, SH3GLB1, SHANK1, SHC1, SHF, SHPRH, SIK3, SINHCAF, SKIC8, SLC10A3, SLC16A5, SLC1A3, SLC1A5, SLC25A20, SLC25A24, SLC25A35, SLC35A2, SLC35A4, SLC35B2, SLC39A1, SLC43A3, SLC4A2, SLC4A8, SLC50A1, SLC61A1, SLC66A3, SLC8B1, SLC9A6, SLF1, SLFN11, SLFN12, SLFN13, SLIT1, SLX4, SMARCC2, SMG1, SMIM15, SMIM3, SNAP23, SNPH, SNRPB2, SNRPC, SNX11, SNX17, SNX2, SP100, SP110, SP140L, SPAG9, SPATA18, SPEN, SPG21, SPMIP4, SPPL2A, SPRYD4, SPTAN1, SPTBN4, SPTSSA, SQOR, SRD5A3, SRGAP3, SRPK2, SRPRA, SRSF3, SSR2, SSX2IP, STAT3, STAT6, STEAP4, STING1, STK16, STK3, STMN3, STMP1, STOX2, STRC, STT3B, STX1A, STX1B, STXBP1, SUCLG2, SUPT3H, SUPT4H1, SURF1, SURF4, SV2A, SWI5, SWSAP1, SYCP2, SYNE1, SYNJ1, SYP, SYPL1, SYS1, SYT1, SYT11, SYT2, SYTL3, SZRD1, TADA2A, TAF12, TAGLN2, TANC2, TANK, TAOK1, TAP1, TBC1D31, TCF19, TDRD6, TEAD2, TEAD3, TEC, TEN1, TES, TET1, TEX261, TEX264, TGDS, TGFB1, TGFB1I1, TGFBI, TGFBR2, TGIF1, TGIF2, THG1L, THOC6, TIAM1, TIAM2, TIMCC, TIMM8A, TIMM9, TIMP1, TINF2, TM9SF1, TMA16, TMBIM1, TMBIM4, TMCO4, TMED1, TMED7, TMED9, TMEM102, TMEM109, TMEM120A, TMEM128, TMEM132A, TMEM132B, TMEM138, TMEM140, TMEM14B, TMEM14C, TMEM178A, TMEM179B, TMEM18, TMEM185B, TMEM186, TMEM187, TMEM214, TMEM216, TMEM218, TMEM230, TMEM255B, TMEM258, TMEM267, TMEM35B, TMEM39A, TMEM41A, TMEM50A, TMEM60, TMEM69, TMOD2, TNFAIP3, TNFAIP8, TNFRSF10A, TNFRSF10B, TNFRSF10D, TNFRSF14, TNFRSF1A, TNFSF10, TNIK, TNIP1, TNIP2, TNKS, TNRC6A, TNRC6B, TNRC6C, TOGARAM1, TOMM6, TOR3A, TP53, TP53BP1, TP53I13, TP53INP1, TPPP, TPT1, TRAM1, TRAPPC3, TRAPPC4, TRIAP1, TRIM21, TRIM22, TRIM23, TRIM37, TRIM38, TRIM39, TRIM5, TRIM9, TRIOBP, TRIP10, TRIP4, TRRAP, TSEN34, TSG101, TSPAN2, TSPYL1, TSPYL4, TTBK2, TTC21B, TTC27, TTI2, TTLL11, TTLL7, TUBB2B, TULP4, TVP23B, TXNDC12, TXNDC9, UBA52, UBA7, UBAC2, UBE2A, UBE2D3, UBE2E1, UBE2L3, UBIAD1, UBN2, UBR3, UBR4, UEVLD, UFC1, UFD1, URM1, USP18, USP39, USP45, UXT, VAMP3, VAMP5, VAMP8, VANGL1, VASP, VKORC1, VN1R1, VPS13C, VPS13D, VPS25, VPS26A, VPS50, VPS53, VRK2, VXN, WASF2, WDFY3, WDR1, WDR17, WDR47, WDR53, WDR5B, WDR7, WDR83OS, WEE1, XRCC4, YBEY, YBX1, YBX3, YIPF1, YIPF3, YJEFN3, YWHAH, ZBTB11, ZBTB18, ZBTB20, ZBTB9, ZC3H12B, ZC3H6, ZCCHC10, ZCCHC9, ZDHHC11, ZDHHC12, ZDHHC17, ZDHHC21, ZDHHC4, ZDHHC5, ZDHHC6, ZFAND3, ZFHX2, ZFP36, ZFYVE28, ZNF138, ZNF16, ZNF17, ZNF217, ZNF221, ZNF226, ZNF236, ZNF248, ZNF25, ZNF311, ZNF382, ZNF407, ZNF418, ZNF445, ZNF470, ZNF483, ZNF484, ZNF510, ZNF543, ZNF573, ZNF595, ZNF609, ZNF638, ZNF691, ZNF708, ZNF721, ZNF780B, ZNF782, ZNF786, ZNF91, ZSCAN5A

Column: npjamd201614-s2.xls-heart_and_skeletal_muscle-Supplementary_Table_3_Genes_with_high_expression_divergence_between_selected_cells_and_tissues_as_measured_by_Phylogenetic_ANOVA
Caption: Click here for additional data file
Genes (453): ABCB7, ABHD18, ACAP2, ACO2, ACTG1, ACYP2, ADAMTSL5, ADAR, ADPRHL1, ADSS1, ADSS2, AFTPH, AK1, AKTIP, ALDOA, ALKBH5, ALPK3, AMZ2, ANKH, ANKRD23, AP1G2, APOO, AQR, ARF3, ARIH2, ARL5B, ARL6IP1, ART3, ASB14, ASB8, ATF6, ATG9A, ATP11B, ATP2A2, ATP5MJ, ATP5PD, ATP5PO, ATP6AP2, ATPAF1, AUNIP, AVL9, BABAM1, BLCAP, BRF2, BRWD3, BTAF1, BTBD1, BZW2, C19orf47, C22orf39, C3orf18, CAND2, CCDC127, CCDC28B, CCDC43, CCDC9B, CDC7, CDK16, CEP85, CEPT1, CFL2, CHCHD3, CIAO2B, CIPC, CISD1, CKMT2, CMC4, CMYA5, CNOT6L, COA1, COA8, COLQ, COMMD1, COPS4, COPS5, COPS8, COQ10A, COQ3, COQ6, COQ7, COQ8A, COQ9, CORO6, COX10, COX14, COX6C, COX7A1, COX7B, COXFA4, CPT1B, CRADD, CRY2, CS, CUEDC2, CUL4A, CUTC, CYB5R1, CYC1, DCAF6, DCUN1D2, DGLUCY, DLAT, DMAC1, DMAC2, DNAAF10, DNAJA3, DNAJA4, DNAJB14, DNAJC19, DNAJC24, DPY19L3, DRC8, DUSP3, DYNC1LI1, DYRK1B, ECSIT, EDEM1, EEF1A1, EGLN1, EIF2B3, ELP5, EML4, ENDOG, ENO1, ENO3, EPM2A, EPS15L1, ETNK1, FABP3, FAM220A, FAM91A1, FBXL17, FBXW4, FEM1A, FIS1, FITM2, FKBP3, FUNDC2, FXR1, FXR2, FYCO1, G2E3, GALNT3, GATB, GBA1, GIN1, GMCL1, GMPR, GNAI3, GNAQ, GNPAT, GOT2, GTF3A, GXYLT1, GYS1, HADHB, HAX1, HCCS, HCFC1R1, HELLS, HIF1AN, HINT3, HPS3, HPSE, HRC, HSF2, HYCC2, IDH3A, IDH3B, IDI2, ILRUN, IMMP1L, IMMT, INPP5A, INTS10, IPMK, IPO13, ITGB1BP2, KEAP1, KIF1C, KLHDC3, KLHL41, KPNA4, LATS1, LDAH, LIAS, LIN7B, LRRC20, LRRC39, LRRC47, LRRFIP2, LSMEM1, LYRM7, MAF1, MAN2A1, MAP3K2, MAPDA, MAPK12, MCM9, MCTP2, MDH1, MDH2, MECR, MFN2, MGST3, MICOS13, MIMS1, MLF1, MLH1, MLYCD, MPC1, MRE11, MRPL15, MRPL21, MRPL38, MRPL46, MRPL58, MRPS23, MRPS25, MRPS7, MRPS9, MRS2, MSRB2, MSS51, MTFR1L, MTRF1L, MYH7B, MYL6B, MYO18A, MYOM1, MYOM2, MYOT, N4BP2, NDUFA10, NDUFA12, NDUFA13, NDUFA6, NDUFA7, NDUFA8, NDUFAB1, NDUFAF4, NDUFAF5, NDUFB10, NDUFB11, NDUFB2, NDUFB3, NDUFB4, NDUFB6, NDUFB7, NDUFB8, NDUFB9, NDUFS1, NDUFS2, NDUFS3, NDUFS4, NDUFS8, NDUFV1, NDUFV2, NDUFV3, NEB, NEMP1, NFU1, NIPBL, NIPSNAP2, NIPSNAP3B, NKAPL, NNT, NR1D1, NTAQ1, NTMT1, NUDT5, NUP50, OBSCN, OGDH, PABIR1, PACSIN3, PAN3, PANK4, PARVB, PCBP4, PCMT1, PDE4DIP, PDHA1, PDHB, PDHX, PDLIM5, PDS5A, PFDN1, PFKM, PGAM2, PHKG1, PHPT1, PIGG, PKIA, PKN2, POPDC2, PPM1J, PPP1R3F, PPP3CC, PRADC1, PRKACA, PRKN, PRKRA, PROB1, PRPS2, PRR14L, PSMB6, PTBP3, PTCD2, PTCD3, PTGES2, PTP4A3, PTPN2, PYGM, QRSL1, R3HCC1, RAB12, RAD18, RAD23A, RAF1, RASA2, RBBP8, RBM20, RCC1L, RCC2, RCHY1, REL, RHOQ, RILPL1, RNF115, RNF123, RPE, RPP14, RPP25L, RPUSD4, RRAD, RTN2, S100A1, SAMD4A, SAMM50, SCN1B, SDHA, SDHB, SEC23B, SEC24A, SEMA6C, SERP1, SESN3, SH3BGR, SHISA4, SIPA1L1, SIRT2, SIRT3, SIRT5, SLC10A7, SLC25A11, SLC25A12, SLC25A26, SLC25A30, SLC25A4, SLC29A2, SLC30A7, SLC41A1, SMIM11, SMIM20, SMYD2, SNAPC5, SNAPIN, SNRNP25, SNRNP27, SNRNP35, SNTA1, SPAG7, SPICE1, SPTLC2, SRC, SRPK3, ST3GAL3, STAU2, SUCLA2, SUMF2, TAF2, TARS3, TASOR, TATDN3, THAP4, TIMM21, TIMM44, TIMM50, TIMMDC1, TKT, TMEM126A, TMEM143, TMEM182, TMEM260, TMEM38A, TMEM65, TMEM87B, TMLHE, TMX1, TP53INP2, TRAF4, TRAK1, TRAP1, TRIM4, TRIM45, TRIM69, TRMT13, TRPT1, TTC39B, TTN, TUBA8, TUT7, TWF1, TXLNB, UBAC1, UBE2D4, UBE2G1, UBE2M, UBL4A, UBL7, UQCC1, UQCC2, UQCR10, UQCRB, UQCRC1, UQCRC2, UQCRFS1, UROS, USP13, USP28, VBP1, VDAC1, VDAC3, WASHC4, WDR11, WDR62, WDTC1, XRN1, XTBD1, YAF2, ZBTB21, ZBTB47, ZC3HC1, ZCWPW2, ZNF106, ZNF41, ZNF518A, ZNF600, ZNF678, ZNF761, ZNF768, ZNF852
